Gene lists read by software from the paper's tables and supplementary files (Rummagene). Names were converted to human gene symbols, whatever the organism studied; row order is not kept.

Genes (27): AKT1 NFKB1 LTA4H PRKAA1 ARG1 MMP1 CXCR2 ELN TET2 RHEB TET3 PCNA TET1 RICTOR CCL7 TIMP1 PRKAG1 COL1A1 PRKAB1 SERPING1 MTOR SOCS1 NAMPT RRM2 IFIT3 NFKBIA RELA
Column: main.nxml-Table_1-Gene

Paper: PMC12767804
